Paper: PMC5726797
Gene lists read by software from the paper's tables and supplementary files (Rummagene). Names were converted to human gene symbols, whatever the organism studied; row order is not kept.

Column: v1.xml-Table_1-gene_name
Genes (25): HRAS, EZH2, HNF1A, CTNNB1, FLT3, DDR2, FGFR2, FGFR1, CDKN2A, ABL1, CDH1, CSF1R, APC, GNAQ, FOXL2, GNAS, FGFR3, DNMT3A, AKT1, ALK, BRAF, IDH1, ATM, GNA11, FBXW7

Column: v1.xml-Table_1-gene_name_1
Genes (27): MLH1, STK11, KIT, TSC1, PTPN11, RB1, MSH6, PIK3CA, PDGFRA, SRC, NRAS, NOTCH1, SMAD4, SMO, MPL, MAP2K1, MET, JAK3, KRAS, VHL, SMARCB1, PTEN, NPM1, RET, JAK2, IDH2, KDR
